Paper: PMC12703412
Source: Rummagene, which extracts columns of genes from supplementary tables. Genes are given as human symbols even where the study used another organism, and not in the table's order.

Column: EFS2-23-e9761.nxml-TABLE_10-Country_code
Genes (5): STS, CALR, BCAM, DKK1, SI
